Paper: PMC12825386
Gene lists read by software from the paper's tables and supplementary files (Rummagene). Names were converted to human gene symbols, whatever the organism studied; row order is not kept.

Column: mz5c00739_si_001.pdf-7-Figure
Genes (7): RPS21, RPS24, RPS19, RPS23, RPS20, RPS18, RPS25

Column: mz5c00739_si_001.pdf-8-Unnamed_5
Genes (5): RPS27, RPS26, RPS28, RPS29, FAU
